Paper: PMC9168968 (part 2 of 3)
Source: Rummagene, which extracts columns of genes from supplementary tables. Genes are given as human symbols even where the study used another organism, and not in the table's order.

Column: MOL2-16-2174-s003.xlsx-sheet2-DEG
Caption: 3, we performed differentially methylated probes (DMPs) and differentially expressed genes (DEGs) analyses (Table **S4**)  Table S4. Analysis of DMP, DEG, and cis‐/trans‐ regulation. (Sheet 1‐2.) Results of DEG and DMP analyses (IMP cluster_3 vs cluster_2). (Sheet 3‐4.) Pearson analyses on cis‐ and trans‐ regulation for gene expression and DNA methylation of CpG sites  Click here for additional data file
Genes (1801): AACS, AADAT, ABCA10, ABCA12, ABCA3, ABCA4, ABCA5, ABCB6, ABCC10, ABCC2, ABCC9, ABCG8, ABHD10, ABLIM1, ABLIM3, ABRAXAS1, ACER2, ACHE, ACP4, ACRV1, ACSL4, ACSL5, ACTA1, ACTA2, ACTB, ACTG2, ACTN1, ADAD2, ADAM22, ADAM29, ADAM7, ADAMTS14, ADAMTS16, ADAMTS17, ADAMTS18, ADAMTSL1, ADAP2, ADGRD1, ADGRE1, ADGRG6, ADH1B, ADK, ADM5, ADORA1, ADORA3, ADRA1A, ADRA1B, AFAP1L2, AFDN, AGAP3, AGFG2, AGPAT5, AHCTF1, AIF1, AK3, AKIRIN1, ALDH1A1, ALDH1A2, ALG1L2, ALG9, ALOX5AP, ALS2, AMACR, AMELX, AMER3, AMIGO2, AMPD1, AMY1A, ANGPT1, ANGPT4, ANGPTL4, ANGPTL6, ANGPTL7, ANKAR, ANKH, ANKMY1, ANKRD23, ANKRD30B, ANKRD45, ANO4, ANO5, ANP32E, ANPEP, ANXA13, ANXA9, AOC2, AOC3, AP2S1, APBB1IP, APCDD1, APLN, APOBEC3C, APOBR, APOC1, APOE, APOL1, APOL6, ARHGAP18, ARHGAP36, ARHGAP44, ARHGAP9, ARHGDIB, ARHGEF10, ARHGEF17, ARHGEF25, ARHGEF39, ARHGEF40, ARL11, ARMC3, ARPC1B, ARSJ, ART4, ARX, AS3MT, ASB11, ASIC3, ASIP, ASPNAT, ASRGL1, ASS1, ATAD2, ATG9B, ATM, ATOSA, ATP1A2, ATP23, ATP5MGL, ATP6AP2, ATP6V0A4, ATP6V0C, ATP9B, ATXN1, AURKB, B3GALNT2, B3GNT8, B4GALNT1, BACE2, BACH2, BAG5, BAIAP2L1, BAIAP2L2, BARD1, BBLN, BBOX1, BCAS1, BCKDHB, BCL3, BCL7A, BEST4, BHLHA15, BIN2, BIRC3, BLVRB, BMP2, BMP8A, BMP8B, BNC2, BNIP3, BNIPL, BORCS6, BPI, BPIFB2, BRI3, BRI3BP, BSND, BTAF1, BTC, BTK, C10orf71, C11orf87, C14orf180, C16orf90, C17orf67, C1QA, C1QB, C1QC, C1R, C1RL, C1orf162, C1orf198, C2, C2CD4A, C3, C3AR1, C3orf18, C4A, C5AR1, C5orf46, CA3, CA4, CA9, CABP1, CACNA1C, CACNA1E, CACNA2D4, CACNB4, CACNG2, CACNG4, CACNG7, CADM1, CALD1, CALHM5, CAMK1G, CAMK2N2, CAMSAP3, CAPG, CAPN13, CAPN3, CAPNS2, CARD10, CARD11, CARD6, CASP5, CASS4, CASTOR1, CATSPER1, CAV1, CAV2, CAVIN1, CAVIN4, CBFA2T3, CBL, CBLN2, CBLN4, CCDC102B, CCDC144A, CCDC158, CCDC186, CCDC195, CCDC197, CCDC60, CCDC71L, CCDC85C, CCIN, CCL15, CCL18, CCL2, CCL23, CCL28, CCL4, CCM2, CCN2, CCND3, CCR5, CCT8, CD14, CD163, CD2, CD209, CD247, CD27, CD33, CD36, CD37, CD3D, CD3E, CD4, CD44, CD48, CD5, CD52, CD53, CD55, CD59, CD6, CD68, CD74, CD79A, CD80, CD82, CD8A, CDA, CDC14A, CDC14B, CDC20B, CDCA2, CDCA7, CDH10, CDH2, CDH3, CDHR4, CDK15, CDKL4, CDO1, CEACAM21, CEACAM4, CEBPA, CEL, CELF2, CENPE, CENPT, CEP295, CEP44, CERS6, CFAP144, CFAP44, CFAP47, CFAP95, CFAP97, CFI, CGB8, CGREF1, CHAC2, CHCHD10, CHD1L, CHEK1, CHML, CHMP4C, CHORDC1, CHRDL2, CHRM1, CHRNA1, CHRNA2, CIMIP2B, CIMIP6, CIP2A, CISH, CITED2, CKMT1A, CKMT1B, CKMT2, CLEC18A, CLEC18C, CLEC2B, CLEC3A, CLEC4A, CLEC5A, CLEC7A, CLIC2, CLIP2, CLRN1, CLSTN3, CLTCL1, CMKLR1, CMTM8, CMYA5, CNN1, CNNM1, CNNM2, CNPY3, CNR1, CNTN1, CNTN6, CNTNAP5, COBLL1, COCH, COL11A2, COL13A1, COL22A1, COL24A1, COL26A1, COL2A1, COL4A3, COL4A4, COL5A2, COL8A1, COL8A2, COLEC10, CORO1A, CORO7, CORT, COX6A2, COX7B2, CP, CPE, CPEB3, CPM, CPNE5, CPPED1, CREB5, CREBL2, CREBZF, CRIP1, CRISP2, CRISPLD2, CRMP1, CRYAB, CRYBA2, CRYBG1, CSAG1, CSF1, CSF1R, CSF2RB, CSF3R, CSPG5, CST3, CT47A11, CTAG1A, CTAG1B, CTAG2, CTF1, CTNNBIP1, CTPS1, CTSB, CTSD, CTSV, CTSW, CTSZ, CUL9, CUTC, CWH43, CXADR, CXCL12, CXCR3, CXCR6, CXXC5, CYBB, CYFIP2, CYP19A1, CYP2C19, CYP2C9, CYP2S1, CYTH4, CYTL1, DAB2, DACH2, DACT1, DCAF12L2, DCAF8L1, DCAF8L2, DCBLD2, DCC, DCHS2, DCLRE1A, DDN, DDX21, DEF6, DEFA1, DENND11, DENND1C, DENND2B, DENND2C, DENND4A, DERL3, DGAT2, DGKK, DHCR7, DHPS, DIPK2A, DIRAS1, DKK1, DLG5, DLL1, DLX1, DLX2, DLX3, DMP1, DNA2, DNAI1, DNALI1, DOCK2, DOCK3, DOCK8, DOK2, DOK3, DOK4, DOK5, DOK6, DPPA2, DPYD, DRAM1, DRC12, DSE, DSEL, DSG1, DSG3, DSG4, DTNA, DTWD2, DTX1, DTX4, DUSP18, DUSP23, DUSP3, DUSP6, DYNC2H1, DYNLL2, ECE1, EDA, EDIL3, EDN2, EDRF1, EEF1B2, EEPD1, EFCAB7, EFHD1, EFHD2, EFNB1, EGLN1, EHD2, EIF4E3, ELF3, ELFN1, ELFN2, ELL3, EMB, EMP3, ENG, ENHO, ENTPD3, ENTPD7, ENTREP1, EPCAM, EPHA10, EPHA6, EPN2, EPPIN, EPYC, ERAP2, ERBB4, ERFE, ERMP1, ERVV-1, ESPN, ETFRF1, ETHE1, ETV1, ETV4, ETV5, ETV6, EVA1A, EVI2B, EVX1, EXPH5, EYA2, EZHIP, F13A1, F2RL1, FAAH, FADS1, FADS2, FAIM2, FAM117B, FAM131B, FAM133A, FAM153A, FAM162A, FAM20B, FAM216A, FAM217A, FAM241A, FAM47E-STBD1, FAM76B, FAM91A1, FANCC, FANCE, FANCI, FAP, FAR2, FARP2, FASN, FAT3, FBLIM1, FBXO40, FCER1G, FCGR1A, FCGR2A, FCGR2B, FCGR3A, FCGRT, FCHO1, FCN3, FCRL6, FCRLB, FDFT1, FDPS, FDX1, FERMT1, FERMT3, FGD3, FGF5, FGF7, FGFBP2, FGFR3, FGL1, FHL2, FHOD3, FIBCD1, FKBP11, FLYWCH2, FMNL1, FMO1, FMO3, FMO4, FNBP1, FOLR2, FOXG1, FOXI1, FOXP1, FOXP4, FPR1, FRMD1, FRMD4A, FRMD5, FRS3, FRZB, FSTL5, FTHL17, FTL, FUCA1, FUT7, FYRD1, FZD1, FZD2, G6PC1, G6PD, GAB3, GABRA3, GABRA5, GABRA6, GAD1, GAGE1, GAGE12F, GAGE2A, GAL, GAL3ST4, GALM, GALNS, GALNT10, GALNT14, GALNT3, GAPT, GAS1, GAS6, GAS7, GASK1B, GBP1, GBP2, GBP3, GBP5, GDA, GDF5, GDF7, GDPD2, GDPD4, GFAP, GGT1, GGTA1, GIMAP1, GIMAP5, GJA3, GJA4, GJA5, GJA9, GLB1L2, GLIPR1, GLIPR2, GMIP, GNA15, GNAI1, GNAI2, GNAT3, GNG4, GNG5, GOLGA7B, GPBAR1, GPD1, GPER1, GPR137B, GPR137C, GPR142, GPR20, GPR3, GPR37, GPR50, GPR65, GPR84, GPRASP1, GPRC5A, GPSM3, GPX1, GPX7, GRAMD1B, GRAMD2A, GRAMD2B, GREB1L, GRHL3, GRID2, GRIN1, GRIN2D, GRIN3B, GRM4, GRN, GSG1L, GSX2, GTPBP8, GTSF1, GUCA1A, GYPC, GZMA, GZMB, GZMH, H2AC21, H2BC26, H2BC3, HADH, HAUS6, HAVCR1, HAVCR2, HBA2, HBE1, HCFC1R1, HCK, HCLS1, HCN4, HCST, HDAC7, HECTD2, HELB, HELLS, HEPH, HES1, HES2, HGF, HIC1, HIF3A, HK2, HK3, HLA-DMA, HLA-DMB, HLA-DOA, HLA-DPB1, HLA-DQA1, HLA-DQB1, HLA-DRB1, HLA-DRB5, HMGCLL1, HMMR, HMOX1, HMSD, HOMER2, HOXA6, HOXB5, HOXD13, HPDL, HPF1, HPGD, HSD17B2, HSD3B7, HSPB2, HSPB8, HTR1B, HTR1E, HTR2B, HTRA3, HYAL1, HYAL2, ICOS, ID1, ID2, IDI2, IER3, IFI30, IFIT1, IFIT2, IFT25, IGDCC3, IGF1R, IGF2, IGFBP4, IGFBP7, IGFBPL1, IGFLR1, IGSF11, IGSF21, IKZF1, IL10RA, IL11, IL13, IL13RA2, IL17RB, IL17RD, IL20RB, IL27RA, IL2RA, IL2RG, IL31RA, IL6, INA, INPP1, INPP4A, INSC, INSIG1, INSYN2A, INTS6, IRAG1, IRF2BPL, IRF4, IRF5, IRX3, IRX5, ISLR, ISLR2, ISM1, ISM2, ITGA10, ITGA3, ITGA5, ITGAE, ITGAL, ITGAM, ITGB2, ITGB5, ITGBL1, ITIH6, ITK, ITPK1, JAG2, JAK3, JCAD, JCHAIN, JMJD1C, JPH2, KANSL1L, KAZALD1, KBTBD11, KBTBD13, KCNA2, KCNA3, KCNAB2, KCNC3, KCND2, KCNH6, KCNJ12, KCNJ5, KCNJ9, KCNK12, KCNK4, KCNMA1, KCNQ4, KCNU1, KCTD17, KDM4C, KHK, KIAA1549L, KIAA1958, KIDINS220, KIF19, KIF20B, KIF21A, KIF21B, KIF25, KIF26A, KIF26B, KIF7, KLC4, KLHL13, KLHL25, KLHL28, KLHL4, KLK1, KLK14, KLK3, KLRC2, KLRC3, KLRC4, KLRK1, KRABD2, KRT6B, KRTAP13-1, LAG3, LAIR1, LAPTM5, LASP1, LAT, LAT2, LCK, LCLAT1, LCP1, LCP2, LFNG, LGALS1, LGALS9, LIF, LILRA4, LILRA6, LILRB2, LILRB3, LILRB4, LIMK1, LIMS1, LIN7A, LIPE, LMCD1, LMOD2, LONRF2, LOX, LOXL1, LOXL4, LPAR3, LPAR5, LPL, LPO, LPXN, LRCOL1, LRP2, LRP5, LRP8, LRRC1, LRRC10B, LRRC25, LRRC32, LRRC9, LRTM3, LSMEM2, LST1, LTB, LTBP2, LTC4S, LTK, LTN1, LY86, LY96, LYL1, LYPD8, LYSMD1, LYVE1, LYZ, LZTS1, MAD2L1BP, MAGEA1, MAGEA10, MAGEA11, MAGEA12, MAGEA3, MAGEA4, MAGEB1, MAGEB17, MAGEB2, MAGEB6, MAGEC2, MAGEL2, MAL, MAMLD1, MAN2A2, MAOB, MAP1S, MAP3K10, MAP3K14, MAP3K15, MAP3K5, MAP6D1, MARCHF2, MARCO, MARK3, MARVELD2, MAST4, MB, MBD3L3, MBP, MCAM, MCF2L, MCF2L2, MCM2, MCPH1, MDFI, MDGA1, MDGA2, ME1, MEA1, MED20, MEF2A, MEF2C, MEGF11, MEIS3, MEOX1, MEPE, MESP1, METRN, METTL8, MFAP2, MFAP3L, MFAP4, MFAP5, MFNG, MGARP, MICAL1, MILR1, MINDY1, MINDY2, MINDY3, MIP, MITF, MKI67, MLANA, MLLT3, MLPH, MMD, MME, MMP11, MMP19, MMP28, MN1, MNS1, MOSPD3, MPHOSPH9, MPP1, MPZ, MS4A8, MSANTD3-TMEFF1, MSC, MSMO1, MSR1, MT-CO1, MT-CO2, MT-CO3, MT-ND6, MT1A, MT1F, MT1M, MT1X, MT3, MTBP, MTHFD2, MTMR10, MTNR1B, MTSS1, MUC1, MUC15, MUC19, MUC21, MUC5B, MUC7, MUSK, MUSTN1, MVP, MXI1, MYC, MYH1, MYH10, MYH9, MYL2, MYL4, MYL9, MYLK4, MYO16, MYO1F, MYO1G, MYO3A, MYO6, MYORG, MZT1, NAA11, NAA25, NAA40, NAA60, NAF1, NALF2, NBEAL1, NCAPD3, NCEH1, NCF1, NCF4, NCKAP1L, NCOR2, NCR3, NCR3LG1, NDNF, NDRG1, NDRG4, NDUFB9, NECTIN1, NECTIN2, NEK1, NEK6, NELL1, NELL2, NEMP2, NFAM1, NFKBIE, NHEJ1, NHLRC2, NHSL2, NID2, NKAIN4, NKG7, NKPD1, NKX2-4, NLRP1, NLRP2B, NLRP3, NMNAT2, NOC3L, NOLC1, NOP58, NPAS3, NPBWR2, NPC1L1, NPC2, NPFFR2, NPL, NPM1, NPTX1, NR2F1, NR4A1, NR4A2, NRAP, NREP, NRG1, NRIP3, NRROS, NRXN1, NSMCE2, NTAQ1, NTF3, NTN4, NTNG1, NTNG2, NTSR1, NUDT13, NUDT14, NUDT8, NUF2, NUP210, NXF2B, NXT2, OCA2, ODAD2, OLFM2, OPN3, OR10AG1, OR2A12, OR2J2, OR2L2, OR2W3, OR4Q3, OR52A1, OR52N5, OR6C4, OS9, OSBPL10, OSCAR, OSM, OXCT2, P2RY10, P2RY6, P4HA1, PABPC5, PADI2, PADI3, PAGE2, PAGE3, PAGE5, PALD1, PANK1, PANX3, PAPLN, PARM1, PARVA, PARVG, PAX2, PAX7, PCARE, PCDH10, PCDH11X, PCDH11Y, PCDH15, PCDH9, PCDHA1, PCDHA10, PCDHA6, PCDHA7, PCDHB6, PCDHGB4, PCDHGB7, PCED1B, PCGF6, PCLO, PCOLCE2, PCSK2, PCSK6, PDCD1, PDCD1LG2, PDE1A, PDE1B, PDE3A, PDE4C, PDGFD, PDK1, PDK2, PDLIM7, PDP1, PDZRN4, PEPD, PERM1, PEX11A, PEX39, PF4, PFKFB4, PGA5, PGAP6, PGBD5, PGM5, PGPEP1L, PHETA1, PHEX, PHKA1, PHLDA3, PHOSPHO1, PHOX2A, PI15, PIANP, PIGN, PIK3C2G, PIK3R5, PIKFYVE, PINX1, PIPOX, PITPNM3, PIWIL2, PKIB, PLA2G15, PLA2G2A, PLA2G4A, PLA2G5, PLAC1, PLAU, PLAUR, PLB1, PLCB1, PLCB2, PLCB4, PLCD1, PLCG2, PLD6, PLEK, PLEKHA6, PLEKHO2, PLS1, PLXDC2, PLXNB1, PLXNC1, PMEPA1, PMP2, PNLDC1, PNMA6A, PNOC, POC1B, PODN, PODNL1, POLQ, POLR3D, POLR3G, POSTN, POU2F2, POU3F2, PPARG, PPFIA4, PPIG, PPM1E, PPP1R14D, PPP1R18, PPP1R3C, PPP1R9B, PPP2R1B, PPP2R5C, PPP2R5D, PPP3CC, PPP4R3C, PRAC1, PRB2, PRDM12, PRDM13, PRDM14, PRDM16, PRDM5, PREB, PRELID2, PRELP, PRF1, PRICKLE2, PRKACB, PRKAR2B, PRKX, PRLR, PROC, PROK1, PRPF3, PRPH, PRR15, PRR32, PRSS23, PRSS35, PRSS36, PRSS54, PRTG, PRUNE1, PSD3, PSG11, PSIP1, PSMG1, PSTPIP1, PTAFR, PTGER4, PTGS2, PTHLH, PTK7, PTPN22, PTPN3, PTPN6, PTPN7, PTPRC, PTPRCAP, PTPRE, PTPRH, PTPRN2, PTPRO, PTPRZ1, PUM3, PVALB, PXDN, PXN, PYCARD, PYGM, PZP, QSOX2, QTRT2, RAB11FIP1, RAB11FIP4, RAB3IL1, RAC2, RAD21, RAI14, RAMP1, RAMP3, RASA4B, RASGRF1, RASGRP1, RASGRP2, RASGRP4, RASL11B, RASL12, RASSF10, RASSF4, RASSF5, RBBP8, RBFA, RBMY1A1, RCL1, RCSD1, RDX, REG1A, RELB, RELT, RENBP, RERG, RETN, RFTN1, RFX3, RFX4, RFX5, RFX8, RGMB, RGS19, RGS4, RHBDL2, RHOF, RHOG, RHPN2, RIDA, RILP, RIMKLA, RIMS1, RIMS3, RIN1, RIN3, RIPPLY2, RMDN2, RNASE1, RNASE2, RNASE6, RNF113B, RNF207, RP1L1, RPL17-C18orf32, RPL22L1, RPL24, RPL4, RPRM, RPS25, RPS3, RPS6, RPS8, RRAS, RRAS2, RSPH9, RSPO3, RTL3, RTN2, RTTN, RUMY1, S100A1, S100A13, S100A7A, S100A8, S100A9, S100P, S1PR2, S1PR4, SAMD11, SAMD14, SAMHD1, SAP30, SAPCD2, SASH1, SASH3, SATB2, SAXO1, SCARB1, SCD, SCG2, SCG3, SCN1A, SCPEP1, SCRG1, SCUBE3, SCX, SDC1, SDK1, SELL, SELPLG, SEMA3B, SEMA4G, SEMA6B, SEPTIN1, SEPTIN6, SERINC4, SERPINA3, SERPINB2, SERPIND1, SERPINE1, SETSIP, SFR1, SFRP1, SFRP4, SFXN1, SFXN2, SFXN4, SGMS2, SGO2, SH2B1, SH2D4A, SH3BGRL3, SH3PXD2A, SH3RF1, SH3RF3, SH3TC1, SHISA5, SHISA9, SHMT2, SHOX2, SHPRH, SIGIRR, SIGLEC1, SIGLEC15, SIRPA, SIRPB2, SIRPG, SIT1, SIX2, SKIDA1, SKOR1, SLAMF1, SLAMF6, SLAMF8, SLAMF9, SLC11A1, SLC12A1, SLC12A5, SLC13A5, SLC16A8, SLC22A1, SLC22A25, SLC23A3, SLC25A35, SLC27A5, SLC29A2, SLC2A1, SLC30A8, SLC35A5, SLC35B2, SLC35E4, SLC35F2, SLC35G1, SLC36A2, SLC36A4, SLC37A2, SLC37A4, SLC38A11, SLC38A4, SLC39A14, SLC43A2, SLC4A10, SLC4A8, SLC5A6, SLC6A11, SLC6A6, SLC7A10, SLC7A4, SLC7A7, SLC8A2, SLC8A3, SLC9A2, SLC9A3, SLC9B2, SLC9C1, SLCO2B1, SLITRK2, SLK, SMAD6, SMAD9, SMIM10, SMIM29, SMIM5, SMKR1, SMOC1, SMOX, SMPD3, SMPDL3B, SNAI3, SNAPC3, SNCB, SNORC, SNX20, SNX29, SNX4, SOCS1, SORCS3, SORD, SORL1, SOST, SOSTDC1, SOWAHD, SOX15, SOX21, SOX5, SP140, SP7, SP8, SPAG1, SPAG17, SPANXC, SPATA21, SPI1, SPICE1, SPIN2A, SPMIP1, SPN, SPOCD1, SPP2, SPSB1, SQLE, SQOR, SRF, SRFBP1, SRL, SRPK1, SRRM4, SSC5D, SSX1, SSX2, SSX2B, SSX5, ST3GAL1, ST6GAL2, STAB1, STAC2, STAT5A, STEAP4, STK32B, STRA6, STT3A, STX1A, STXBP1, SUGCT, SULF1, SULF2, SYT12, SYT15, SYT6, SYTL2, TAC4, TAF1D, TAF8, TAGAP, TAGLN, TASP1, TAX1BP3, TBC1D10A, TBC1D10C, TBC1D2, TBC1D8B, TBX21, TBXAS1, TCAP, TCEA3, TCF7, TCF7L1, TCP11L2, TDRD1, TDRP, TEAD3, TEDC1, TEKT4, TENM1, TENM2, TERT, TES, TEX13C, TEX13D, TEX29, TFEB, TFEC, TG, TGFBR2, TGFBR3, TGM2, THEMIS, THY1, TIAM2, TICRR, TIGIT, TIMM13, TIMM8B, TIMP4, TIPARP, TJAP1, TLCD5, TLN2, TLR4, TLR7, TM4SF1, TM6SF1, TMC8, TMCC2, TMEM119, TMEM120B, TMEM125, TMEM126B, TMEM127, TMEM150A, TMEM150B, TMEM171, TMEM176A, TMEM176B, TMEM184A, TMEM196, TMEM200C, TMEM229A, TMEM273, TMEM47, TMEM53, TMEM59L, TMEM63B, TMEM65, TMEM74B, TMEM92, TMIGD3, TMPRSS7, TMSB4X, TMTC1, TMTC2, TNFRSF11A, TNFRSF11B, TNFRSF12A, TNFRSF1B, TNFRSF21, TNFRSF6B, TNFSF12-TNFSF13, TNFSF13, TNFSF15, TNFSF4, TNFSF8, TNKS, TNNC1, TNPO2, TNR, TOX2, TP53TG3C, TPBGL, TPD52, TPM1, TPM4, TPP1, TPST2, TRAK1, TRAPPC1, TRARG1, TREM2, TRERF1, TRH, TRIL, TRIM33, TRIM36, TRIM58, TRIM8, TRMT1, TRPM1, TRPM2, TRPM8, TRPS1, TRPV2, TRPV3, TRUB1, TSGA10IP, TSHZ3, TSPAN18, TSPAN5, TSPAN7, TSTD1, TTC39B, TTC9B, TTLL1, TTN, TUB, TWF2, TWNK, TXNL4A, TYROBP, TYW5, UAP1, UBASH3A, UBE2E2, UCN, UGT2B11, UGT3A1, UHRF2, UNC13D, UNC5D, UPK3B, USP16, USP25, USP37, UST, UTP23, VAMP8, VASH1, VASP, VAV1, VCAM1, VCX, VCX3A, VCX3B, VEPH1, VGLL3, VNN1, VSIG4, VWA5A, WAS, WASHC5, WDFY4, WDR12, WDR44, WDR64, WDR72, WEE2, WFDC13, WFDC6, WFDC8, WFIKKN1, WIF1, WNT10B, WNT11, WNT16, WNT2, WNT5B, WNT6, WWP2, XAGE1B, XAGE5, XCL2, XIRP2, YIPF3, ZAP70, ZBED2, ZBTB42, ZC2HC1A, ZC3H11B, ZCCHC24, ZDHHC21, ZDHHC22, ZDHHC23, ZFAND3, ZFPM1, ZNF208, ZNF385B, ZNF423, ZNF467, ZNF469, ZNF525, ZNF664, ZNF683, ZNF692, ZNF697, ZNF772, ZNF784, ZNF853, ZWINT, ZXDA, ZXDB, ZYX

Column: MOL2-16-2174-s003.xlsx-sheet3-DEG_cis-regulation
Genes (752): ABCA3, ABCA5, ABCB6, ABCC10, ABHD10, ABLIM1, ABLIM3, ACER2, ACHE, ACSL5, ACTA2, ACTG2, ACTN1, ADAMTS17, ADAMTSL1, ADK, ADRA1A, AGAP3, AGPAT5, AHCTF1, AIF1, AK3, ALDH1A2, ALG9, ALOX5AP, ALS2, AMACR, ANGPT1, ANGPTL7, ANKAR, ANKRD45, ANO5, ANP32E, ANPEP, AOC3, APBB1IP, APCDD1, APOBEC3C, APOE, APOL6, ARHGDIB, ARHGEF10, ARHGEF17, ARL11, ARMC3, ARSJ, AS3MT, ASRGL1, ASS1, ATG9B, ATM, ATP6V0A4, ATXN1, B4GALNT1, BACH2, BAG5, BAIAP2L1, BBOX1, BHLHA15, BIN2, BMP2, BMP8B, BPI, BRI3BP, BTC, C10orf71, C11orf87, C14orf180, C17orf67, C1RL, C1orf198, C2, CA3, CACNA1E, CACNB4, CACNG7, CADM1, CALD1, CAMK1G, CAMK2N2, CAPG, CAPN3, CAPNS2, CARD11, CBFA2T3, CBL, CBLN2, CBLN4, CCDC102B, CCDC158, CCM2, CCND3, CCT8, CD209, CD36, CD4, CD44, CD53, CD55, CD59, CD74, CD80, CD82, CDC14A, CDCA2, CDCA7, CDK15, CDO1, CEACAM4, CEL, CENPT, CFI, CGREF1, CHD1L, CHEK1, CHML, CHMP4C, CHORDC1, CHRM1, CITED2, CLEC2B, CLEC4A, CLIP2, CLSTN3, CMKLR1, CMYA5, CNNM1, CNNM2, CNPY3, CNR1, CNTN1, CNTN6, COBLL1, COL11A2, COL13A1, COL22A1, COL2A1, COL4A4, COL5A2, COL8A1, COL8A2, CORO1A, COX6A2, COX7B2, CPE, CPEB3, CPPED1, CREB5, CREBL2, CREBZF, CRIP1, CRISPLD2, CRYAB, CSF1, CSF3R, CST3, CTSB, CTSD, CTSZ, CUTC, CXCL12, CXXC5, CYFIP2, CYTL1, DAB2, DCBLD2, DCHS2, DCLRE1A, DDX21, DEF6, DENND4A, DERL3, DGAT2, DHPS, DIRAS1, DLG5, DLX3, DNALI1, DOK3, DOK4, DOK6, DSE, DSEL, DSG1, DTNA, DTX1, DTX4, DUSP18, DYNC2H1, DYNLL2, ECE1, EDN2, EEF1B2, EEPD1, EFHD1, EHD2, EIF4E3, ELFN1, ELFN2, EMB, ENG, ENTPD3, EPHA10, EPHA6, EPN2, ERMP1, ETHE1, ETV1, ETV6, EVI2B, EVX1, EXPH5, EYA2, F2RL1, FAAH, FADS1, FAM117B, FAM162A, FAM20B, FAM76B, FAM91A1, FANCE, FANCI, FAP, FAR2, FARP2, FASN, FAT3, FBLIM1, FCER1G, FCGRT, FCHO1, FCRL6, FDFT1, FDX1, FERMT1, FERMT3, FGD3, FGFBP2, FHL2, FHOD3, FMO1, FMO4, FOXG1, FOXP1, FOXP4, FRMD1, FRS3, FRZB, FTL, FUCA1, FYRD1, FZD1, FZD2, GABRA5, GAL, GALNT10, GALNT14, GALNT3, GAS1, GAS7, GBP2, GBP3, GDF5, GFAP, GGT1, GIMAP5, GJA3, GLB1L2, GLIPR1, GNA15, GNAI1, GNAI2, GNG4, GPR20, GPR37, GPR84, GPSM3, GPX1, GRHL3, GRIN2D, GRN, GTPBP8, GTSF1, GZMA, GZMB, HADH, HAVCR2, HBE1, HCFC1R1, HCLS1, HCN4, HDAC7, HELB, HELLS, HES2, HGF, HIC1, HIF3A, HK2, HLA-DMA, HLA-DMB, HMGCLL1, HMMR, HOMER2, HOXA6, HOXD13, HPDL, HSPB8, HTRA3, HYAL2, IER3, IGF2, IGFBP4, IGFBPL1, IL13, IL17RD, IL27RA, IL2RA, IL31RA, INA, INPP1, INPP4A, INSC, INTS6, IRF5, IRX3, ISLR, ISLR2, ITGA3, ITGA5, ITGAE, ITGB5, ITGBL1, ITK, ITPK1, JAK3, JMJD1C, KAZALD1, KBTBD11, KCNAB2, KCNC3, KCNJ12, KCNK12, KCNQ4, KCTD17, KDM4C, KIAA1958, KIDINS220, KIF19, KIF20B, KIF21A, KIF25, KIF7, KLC4, KLHL25, KLK1, KLK14, KLK3, LAPTM5, LASP1, LAT, LCLAT1, LCP1, LCP2, LFNG, LGALS9, LILRA4, LIMK1, LIN7A, LIPE, LMCD1, LOXL1, LPAR3, LPL, LRRC1, LRRC32, LTBP2, LTC4S, LTK, LY96, LYSMD1, LYVE1, LZTS1, MAD2L1BP, MAGEL2, MAN2A2, MAP3K14, MARK3, MARVELD2, MBP, MCPH1, MDGA1, MDGA2, ME1, MEA1, MED20, MEF2A, MEF2C, MEOX1, MESP1, MFAP2, MFAP3L, MFAP5, MITF, MKI67, MLANA, MLPH, MN1, MNS1, MOSPD3, MSC, MSR1, MT1A, MT1F, MT1M, MTBP, MUC1, MUC15, MUC5B, MUC7, MUSK, MVP, MXI1, MYC, MYH1, MYH10, MYH9, MYL9, MYO16, MYO1F, MYO3A, MYO6, NAA11, NAA25, NAA40, NAF1, NBEAL1, NCAPD3, NCEH1, NDRG1, NEK1, NEK6, NELL2, NFAM1, NFKBIE, NHEJ1, NHLRC2, NID2, NLRP3, NOC3L, NOLC1, NOP58, NPAS3, NPL, NPM1, NRG1, NSMCE2, NTF3, NTNG1, NTNG2, NUDT13, NUDT8, NUF2, OCA2, ODAD2, OLFM2, OPN3, OR2W3, OS9, P4HA1, PANK1, PANX3, PARM1, PARVG, PAX7, PCDH10, PCDHA6, PCDHB6, PCDHGB4, PCDHGB7, PCGF6, PCLO, PCOLCE2, PCSK2, PCSK6, PDE3A, PDK2, PDLIM7, PDZRN4, PEX11A, PEX39, PHOSPHO1, PI15, PIK3R5, PIKFYVE, PITPNM3, PIWIL2, PKIB, PLA2G4A, PLA2G5, PLCB1, PLCB2, PLCB4, PLCD1, PLCG2, PLD6, PLEK, PLEKHA6, PLEKHO2, PLS1, PLXNB1, PMEPA1, PNLDC1, PODN, PODNL1, POLQ, POLR3D, POLR3G, PPARG, PPIG, PPP1R3C, PPP2R1B, PPP2R5C, PPP2R5D, PPP3CC, PRDM13, PRDM14, PRDM16, PRELID2, PRELP, PRF1, PRICKLE2, PROC, PRPF3, PRPH, PRSS23, PRSS35, PSD3, PSIP1, PSMG1, PSTPIP1, PTGS2, PTPN6, PTPN7, PTPRCAP, PTPRE, PYGM, PZP, RAI14, RAMP1, RASGRF1, RASGRP2, RASL11B, RASL12, RASSF5, RBBP8, RCL1, RCSD1, RDX, REG1A, RELT, RERG, RFTN1, RFX3, RFX5, RFX8, RGS19, RGS4, RHBDL2, RHOG, RIMS1, RIMS3, RIN1, RIN3, RIPPLY2, RNF207, RPL24, RPRM, RPS6, RRAS2, RSPH9, RTTN, S1PR4, SAMD11, SAMD14, SAMHD1, SAP30, SASH1, SATB2, SDC1, SDK1, SEMA3B, SERINC4, SERPINE1, SFRP1, SFRP4, SFXN1, SFXN2, SGMS2, SH2B1, SH2D4A, SH3BGRL3, SH3RF1, SH3TC1, SHMT2, SHPRH, SIRPG, SIX2, SLAMF8, SLC12A5, SLC13A5, SLC16A8, SLC30A8, SLC35B2, SLC35E4, SLC35F2, SLC36A2, SLC36A4, SLC37A4, SLC39A14, SLC4A10, SLC4A8, SLC5A6, SLC6A11, SLC6A6, SLC7A7, SLC9A2, SLCO2B1, SLK, SMAD6, SMAD9, SMOX, SMPD3, SMPDL3B, SNAPC3, SNCB, SNX20, SNX4, SOST, SOSTDC1, SOX15, SOX5, SP140, SPAG1, SPAG17, SPI1, SPSB1, SQLE, SRF, SRPK1, ST3GAL1, ST6GAL2, STAB1, STAT5A, STRA6, STT3A, SULF2, SYT6, SYTL2, TAF1D, TAGAP, TAGLN, TBC1D10A, TBC1D10C, TBC1D2, TBXAS1, TCEA3, TCF7, TDRD1, TEAD3, TES, TFEB, TGFBR2, THY1, TIAM2, TIGIT, TIMM8B, TIMP4, TIPARP, TJAP1, TLR4, TM4SF1, TMEM119, TMEM126B, TMEM127, TMEM150B, TMEM176B, TMEM184A, TMEM200C, TMEM63B, TMEM65, TMTC1, TMTC2, TNFRSF11B, TNFRSF1B, TNFRSF21, TNFSF4, TNFSF8, TNKS, TNPO2, TNR, TPD52, TPM1, TPM4, TPST2, TRAPPC1, TRERF1, TRIM36, TRIM58, TRIM8, TRMT1, TRPS1, TRPV2, TRPV3, TRUB1, TSGA10IP, TSPAN18, TSPAN5, TSTD1, TTC39B, TUB, TWF2, TXNL4A, UAP1, UBE2E2, UCN, UHRF2, UNC5D, USP16, USP25, UTP23, VAMP8, VASH1, VCAM1, VEPH1, VGLL3, VWA5A, WDR12, WFDC6, WNT11, WNT16, WNT5B, WWP2, ZAP70, ZBTB42, ZDHHC22, ZDHHC23, ZNF469, ZNF692, ZNF697, ZWINT
